Source: Rummagene, which extracts columns of genes from supplementary tables. Genes are given as human symbols even where the study used another organism, and not in the table's order.

Genes (27): CEBPA CREB1 ESR1 FOXA1 GABPA GRHL3 HIF1A HNF4A HNF4G JUN JUND MAX MITF MYC NCOA3 NEUROG2 NFE2 OCA2 RAD21 RELA RXRA SETDB1 SP1 TFAP4 TRIM28 XBP1 YY1
Column: cd-23-0331_supplementary_table_s9_suppst9.xlsx-Supplementary_Table_S9-Supplementary_Table_S9_Top_5_transcription_factor_cistromes_enriched_at_liver_transposable_elements
Caption: Top 5% transcription factor cistromes enriched at liver transposable elements  Click here for additional data file

Genes (16): BMAL1 CTCF ESR1 GRHL3 HIF1A MYOD1 NCOA3 NRIP1 OCA2 POU2F2 RELA SETDB1 SMC3 TRIM28 XBP1 ZNF143
Column: cd-23-0331_supplementary_table_s8_suppst8.xlsx-Supplementary_Table_S8-Supplementary_Table_S8_Top_5_transcription_factor_cistromes_enriched_at_intestine_transposable_elements
Caption: Top 5% transcription factor cistromes enriched at intestine transposable elements  Click here for additional data file

Genes (26): AR CTCF ERG ESR1 EZH2 FOXA1 FOXA2 GABPA GATA2 GRHL3 HIF1A MAX NCOA3 NFYA OCA2 RAD21 RELA SETDB1 SMC3 STAG1 TFAP2C TRIM28 XBP1 YY1 ZFX ZNF143
Column: cd-23-0331_supplementary_table_s7_suppst7.xlsx-Supplementary_Table_S7-Supplementary_Table_S7_Top_5_transcription_factor_cistromes_enriched_at_benign_prostate_transposable_elements
Caption: Top 5% transcription factor cistromes enriched at benign prostate transposable elements  Click here for additional data file

Genes (13): DUX4 ELF1 EZH2 GABPA GRHL3 HIF1A NCOA3 OCA2 RELA SPI1 TAL1 TRIM28 XBP1
Column: cd-23-0331_supplementary_table_s10_suppst10.xlsx-Supplementary_Table_S10-Supplementary_Table_S10_Top_5_transcription_factor_cistromes_enriched_at_lung_transposable_elements
Caption: Top 5% transcription factor cistromes enriched at lung transposable elements  Click here for additional data file

Genes (35): CBFA2T3 CEBPB CHD7 CHD8 DDX5 E2F6 EOMES EP300 FOXA1 GATA1 GATA2 GATA4 GATA6 JUND MAX NANOG PBX2 POU5F1 RAD21 RELA SETDB1 SMAD2 SOX2 SP1 TAL1 TBXT TCF12 TEAD4 TRIM28 USF1 XBP1 YY1 ZBTB33 ZBTB7A ZNF362
Column: cd-23-0331_supplementary_table_s6_suppst6.xlsx-Supplementary_Table_S6-Supplementary_Table_S6_Top_5_transcription_factor_cistromes_enriched_at_PSCs_transposable_elements
Caption: Top 5% transcription factor cistromes enriched at pluripotent stem cell transposable elements  Click here for additional data file

Genes (28): ADGRF1 AKAP13 BANP BRD4 CBFB CEP43 E2F3 ECT2 GALNT10 ID1 IGF1R KLF5 MRE11 MTOR NEDD4 PDGFRB PIK3CA PRKCE PTP4A3 RET RUNX1 SLCO1B3 SSX1 SYT1 VAV2 XCL1 XIAP YY1AP1
Column: cd-23-0331_supplementary_table_s16_suppst16.xlsx-Supplementary_Table_S16-Unnamed_5
Caption: Onco-exaptated transposable elements in reprogrammed and constant PCa patients  Click here for additional data file

Paper: PMC10618745
